Paper: PMC12870406
Gene lists read by software from the paper's tables and supplementary files (Rummagene). Names were converted to human gene symbols, whatever the organism studied; row order is not kept.

Column: 13287_2026_4893_MOESM1_ESM.docx-0-Gene_Names
Genes (7): ACSL4, FTH1, FTL, GPX4, HMOX1, PTGS2, SLC40A1

Column: 13287_2026_4893_MOESM1_ESM.docx-1-Target
Genes (8): AMH, CYP19A1, FSHR, FTH1, GPX4, HMOX1, PTGS2, SLC40A1
